Paper: PMC12459161
Source: Rummagene, which extracts columns of genes from supplementary tables. Genes are given as human symbols even where the study used another organism, and not in the table's order.

Column: RHPB_A_2554182_SM8065.pdf-10-Unnamed_0
Genes (13): PSMD1, RPS13, RPS15, RPS16, RPS17, RPS18, RPS19, RPS20, RPS21, RPS23, RPS24, RPS25, RPS5
